Paper: PMC10018188
Gene lists read by software from the paper's tables and supplementary files (Rummagene). Names were converted to human gene symbols, whatever the organism studied; row order is not kept.

Column: fphar-14-1058488.nxml--Antibody
Caption: for Nrf2, HO-1, NQO1, SOD1, SOD2, Keap1, TLR4, MyD88, COX-2, p-JNK, p-p38 and p-c-Jun (**Table 1**)  Summary of antibodiesNrf2HO-1NQO1SOD1SOD2Keap1TLR4MyD88COX-2p-JNKJNKp-p38p38p-c-JunTubulinTBPGAPDH
Genes (9): SOD2, SOD1, HMOX1, GAPDH, TLR4, MAPK8, NQO1, PTGS2, TBP
